Paper: PMC3140076
Gene lists read by software from the paper's tables and supplementary files (Rummagene). Names were converted to human gene symbols, whatever the organism studied; row order is not kept.

Column: NIHMS247017-supplement-4.xls-Supp_Tab_3_Brain_Recon_Genes-Unnamed_1
Caption: pathways were added to each associated pathway. Reactions and their pathways are shown in **Supplementary Table 9**
Genes (398): ALDH1A2, SLC2A9, FPGS, UQCRQ, SLC26A11, CYC1, ME2, COQ2, MT-ND4, MT-ND5, COQ7, ALDOA, RHBG, PFKL, COX6A1, SLC25A22, SLC32A1, HMGCS2, ALDH1B1, RPIA, HLCS, ATP5MG, CDO1, HMBS, NDUFS5, RPE, CKB, UCP3, PSPH, CYP11A1, CHAT, ALDH1A1, NDUFC1, SARDH, TK2, ATP1A3, PDHA1, SLC25A6, AACS, SLC25A14, GPX4, UROS, G6PD, GRHPR, FH, NDUFA5, ATP5PD, SLC17A7, SLC25A1, PPA2, NDUFB3, NME2, CA5B, SLC2A3, SHMT2, BDH1, ATP5MF, PGLS, ALDH9A1, SLC1A3, IDH2, SLC1A1, SLC7A1, CKM, SLC7A8, GYG2, GLUD2, SLC26A9, AK2, ALDH4A1, COXFA4, PPA1, SLC7A10, COX6B2, CKMT2, ATP1B3, PDHX, AQP4, CDS2, PSAT1, CPT2, HIBCH, LDHC, NDUFA13, AKR1A1, HKDC1, SLC14A2, ALAD, NDUFB10, CKMT1B, COX6A2, DGUOK, HMGCLL1, BPGM, ADH5, CMPK1, NDUFV2, GAD2, PISD, NDUFS4, NDUFS1, SUCLG1, NME3, ATP1A4, AK5, GCK, NME6, ATP1A1, SLC26A8, PEMT, CS, MT-ND4L, COX7B2, COQ6, SLC2A11, PGD, MCCC2, GYS1, SOD2, UQCRB, ECHDC2, TXNRD2, IDH3G, COX4I1, NDUFA12, NME1, TKTL1, ATP8A1, BCKDHA, LDHA, COX5A, AMT, ALDH2, SDHA, SLC2A10, MT-CO3, MCEE, ACAD8, GPT2, BCKDHB, GLS2, GYG1, UQCRC2, PFKM, NDUFV1, COQ5, MDH1, NDUFS6, NMNAT3, ACAT1, GAPDH, CYP27B1, UROD, GLS, ATP5F1D, ABAT, GK3, OGDH, CYP2E1, TPI1, MT-CO1, GBE1, SLC7A3, UQCRH, SLC25A11, SLC1A7, IDH3A, PC, LDHB, SLC25A21, NDUFA11, PCCA, MLYCD, AADAT, MT-CO2, NNT, MT-ND3, MDH2, SLC25A12, SLC36A1, ETFB, HAGH, SLC34A1, SDHB, BCAT2, NDUFV3, SLC38A3, PFKP, ACHE, CYP24A1, SLC26A1, ACYP1, PYGL, ALDH18A1, BTD, ATP5F1C, MCCC1, GCDH, PDHA2, SLC38A2, COX7C, SLC1A2, ACSS1, MTHFD1L, NUDT9, AGMAT, COQ3, NDUFB6, GPD2, SLC2A6, AGL, GK, FECH, SLC17A6, ATP10A, NDUFS8, SLC5A7, GOT1, DUT, SLC11A2, ADH1C, NDUFB4, SLC29A2, GSR, SLC2A12, SLC25A10, ALDH3A2, NDUFA6, GLUL, ALDH1A3, MT-CYB, NDUFS3, ALDH5A1, PYGM, GLUD1, ATP5PB, PGAM1, SLC16A1, SUCLA2, ALDH6A1, ACAD9, PKM, PCK1, GPT, ALDH7A1, COX6B1, NDUFS2, NDUFA2, ETFA, DBT, SLC18A3, SLC25A5, CRAT, SLC19A3, ETNPPL, SLC3A2, UQCRC1, ATP5F1E, SLC38A1, SLC16A3, NDUFS7, NDUFB8, PDHB, GLDC, COX4I2, TALDO1, SDHD, NDUFB7, SLC16A7, NDUFB2, NME4, PHGDH, ADHFE1, ME3, H6PD, COX8A, ATP1B1, ACADM, SLC25A27, SLC2A1, COX7A1, PCCB, AQP9, COX7B, HIBADH, PYGB, MT-ND1, CPOX, MT-ND2, SLC14A1, ATP5F1A, KCNQ3, GAD1, COX5B, NDUFB1, SLC38A5, ADH1A, SLC34A2, AASDHPPT, OAT, PPOX, DLST, IDH3B, ATP5PF, HK1, COX7A2, NDUFB9, SLC25A4, ENO2, ALDOC, UQCR11, KCNQ2, NDUFA3, HADH, GK2, ACLY, PRODH, PANK2, SDHC, SLC25A2, AK3, AKR1B1, LDHAL6A, PTGR3, DLD, HK2, AASS, ENO1, SLC6A14, NDUFA8, NDUFC2, SLC7A6, ATP1A2, DLAT, GCAT, SLC43A2, TST, NDUFA10, IVD, GPI, AK1, PGK1, ATP1B2, PRDX3, SLC5A2, HADHB, NSF, ACADSB, NDUFA7, ETFDH, CAT, NDUFA9, GOT2, COX6C, SLC25A26, NDUFAB1, SLC1A6, SLC25A3, MT-ND6, UQCRFS1, HSD17B10, AUH, COX8C, DMGDH, ECHS1, SLC25A13, SLC22A5, TKT, MMAA, SLC25A20, OXCT1, ACAD10, BCAT1, CYP27A1, ACAT2, SLC25A18, NT5M, ACO2, SUOX, TUSC3, ATP5MC1, GCSH, NDUFA1, ALAS1, ASRGL1, GYS2, ATP5F1B, NDUFB5, PGK2, SUCLG2, COX7A2L, HADHA, SLC2A8, SLC17A8, MMUT, ENO3, ATP5ME, AOC3
